Paper: PMC6378068
Gene lists read by software from the paper's tables and supplementary files (Rummagene). Names were converted to human gene symbols, whatever the organism studied; row order is not kept.

Column: 1562707.f1.docx-1-Gene_names
Caption: Table S1: 93 compounds from WPX and their corresponding predicted OB, DL, and Caco-2 scores and structures. 88 compounds that meet the parameters OB ≥ 30%, DL ≥ 0.18, and Caco-2 ≥0 were preserved as active compounds. 5 compounds which do not meet the criterion but have been validated with various pharmaceutical activities were also reserved as the active components. Table S2: The information of GPL-related targets. By combining the compound targets of WPX and the disease-related targets, 146 overlapping ones were selected as the key targets in the treatment of GPL. Table S3: The GO terms of therapy target genes and their corresponding count, p-values, and FDR. Through the GO enrichment of the key targets, 26 top GO terms were obtained which indicate that large numbers of targets were involved in the process of tumorigenesis. Table S4: The KEGG pathways of therapy target genes and their corresponding count, p-values, and FDR. Through the KEGG enrichment of the key targets, 21 remarkably enriched pathways involved in cell proliferation, apoptosis, and inflammation were obtained  Click here for additional data file
Genes (146): CHEK2, SIRT1, CCNB1, TNF, NKX3-1, THBD, HPSE, FASLG, SERPINE1, TOP1, RAF1, CDKN2A, IL6, SOD1, CDK2, NFE2L2, MDM2, JUN, HK2, CCND1, HSPA5, RASSF1, IL10, RXRA, CYP1B1, CLDN4, INSR, FGF2, PTEN, GJA1, MGAM, MPO, HIF1A, MMP1, MMP9, CTSD, VEGFA, AR, AKR1B1, SRC, FLT1, PARP1, CYP19A1, KDR, CAV1, AKT1, IL1B, CASP3, IRF1, PIK3CG, NQO1, BCL2L1, RB1, EGFR, IL4, RELA, CASP9, CRP, AHR, AKR1B10, CDK1, F3, MMP3, ABCG2, NR1I2, ICAM1, MMP2, LTA4H, ESR1, MCL1, ERBB2, CDK4, IGFBP3, IKBKB, ALOX12, STAT3, CCNA2, IL2, PIM1, PLAU, PPARA, MAPK14, HSP90AA1, XDH, BAX, HGF, ADH1C, COL1A1, MYC, MAPK1, BIRC5, HMGCR, CHEK1, FLT4, YES1, TOP2A, TLR9, TGFB1, FOS, CYP1A2, SPP1, E2F1, KCNH2, CYP3A4, PTGS1, TIMP1, TP53, HSPB1, ACP3, IGF2, ESR2, SLPI, RXRB, PTGER3, ELK1, PCNA, CXCL8, PGR, ODC1, NF1, PPARD, PRSS1, CCL2, BCL2, RUNX2, FGF1, ERBB3, GSTP1, FASN, GSTM1, EGF, STAT1, PPARG, IFNG, DPP4, XIAP, GSK3B, CDKN1A, MAPK8, NOS2, ALOX5, CASP8, PTGS2, CYP1A1, PRKCB, HMOX1
